Paper: PMC3959158
Gene lists read by software from the paper's tables and supplementary files (Rummagene). Names were converted to human gene symbols, whatever the organism studied; row order is not kept.

Column: v1.xml-Table_3-mRNA
Genes (23): C3, CASP1, CCL19, CCL2, CCL3, CCL4, CCL5, CCL7, CCL8, CCR1, CCR2, CCR3, CXCL10, CXCL11, CXCL13, CXCL9, CXCR3, IL10, IL2RB, IL2RG, LTB, RBL1, TNFSF10

Column: v1.xml-Table_3-mRNA_1
Genes (25): BCL2L1, BCL6, CCR5, CCR7, CCR9, CD40LG, CEBPB, CRP, CXCL1, FOS, HMOX1, IL1R1, IL1R2, ITGB2, MYC, NFKBIA, PTGS2, RUNX1, S100A8, SERPINE1, SNAI1, THBS1, TNFRSF1B, TXNIP, WFS1

Column: v1.xml-Table_3-mRNA_2
Genes (26): AIPL1, ATF3, BDNF, CCL1, CCL20, CCL24, CCR4, CCR6, CCR8, EPHB2, IL13, IL16, IL17B, IL20, IL3, IL36A, IL36B, IL4, IL5RA, LTA, MSX2, MYOD1, PF4, PLG, SMAD6, XCR1
